Gene lists read by software from the paper's tables and supplementary files (Rummagene). Names were converted to human gene symbols, whatever the organism studied; row order is not kept.

Genes (42): ACAT2, ACLY, ACSL1, ACSS2, ALDOC, AP1M2, BHLHE40, CAVIN3, CYP51A1, DHCR24, DHCR7, EBP, ELOVL6, ERG28, FADS1, FASN, FDFT1, FDPS, HMGCR, HMGCS1, HSD17B7, IDI1, INSIG1, LBHD1, LDLR, LPIN1, LSS, MSMO1, MVD, NPR1, NSDHL, PCSK9, PCYT2, PNPLA3, SC5D, SCD, SLC25A1, SLC2A6, SQLE, SREBF2, STARD4, TMEM97
Column: 13238_2020_753_MOESM4_ESM.xlsx-original_data_for_Fig_2A-Unnamed_0
Caption: Supplementary material 4 (XLSX 1665 kb)

Genes (109): AAGAB, ACP5, ACSL4, AKR1C4, ALPK2, AP2A1, AP2S1, AP5Z1, ARK2C, ARRDC2, ATP6V1B2, ATXN2L, AZIN1, BLOC1S2, BST2, C11orf65, CACNA1A, CACNA1I, CCNF, CCZ1B, CDH7, CELA2A, CLYBL, CNTN3, COG4, CRIPT, DEGS1, DEPDC5, EDEM3, EMC1, EMC2, EMC3, EMC4, EMC6, EMC7, EXOC1, EXOG, FAM174C, FBXO7, FCHO2, GATA6, GGPS1, GTF2F2, HNRNPA1, IFT43, IGF1R, IMPACT, JUN, KPTN, KRT37, LDLR, MAPK4, MAST1, MIB1, MMGT1, MNX1, MOGS, MRGBP, NAPG, NBAS, NPC1, NTSR2, OR2M2, PCBP1, PITPNB, PRPSAP1, PTAR1, RAB5C, RAB9A, RABEP1, RBSN, RMC1, RNF32, RPL23, RRP15, S1PR2, SCAP, SELENOP, SERPINB13, SERPINB9, SFI1, SLC14A1, SLC35D4, SLC43A3, SMIM11, SNAP29, SNAPIN, SNX24, SPG11, SPRING1, SREBF1, SREBF2, TENT4B, TMEM106B, TPM4, TTC39C, UBR2, USE1, VMA21, VPS39, VPS8, WDR7, WDR81, WDR91, YIPF2, ZNF174, ZNF207, ZNF230, ZNF662
Column: 13238_2020_753_MOESM3_ESM.xlsx-Original_data_for_Fig_1B-protein_name
Caption: Supplementary material 3 (XLSX 639 kb)

Paper: PMC8019017
